Paper: PMC6768254
Source: Rummagene, which extracts columns of genes from supplementary tables. Genes are given as human symbols even where the study used another organism, and not in the table's order.

Column: kadi-08-01-1649578.nxml--Gene_symbol
Caption: code and edge were calculated. The top 10 genes were identified as hub genes (**Table 2**)  10 hub genes identified by CytohubbaIL6MMP9CXCL8CCL4CXCL10PTGS2CCL2SELECCL21BCL2A1
Genes (10): BCL2A1 CCL2 CCL21 CCL4 CXCL10 CXCL8 IL6 MMP9 PTGS2 SELE
